Paper: PMC12125372
Source: Rummagene, which extracts columns of genes from supplementary tables. Genes are given as human symbols even where the study used another organism, and not in the table's order.

Column: 41423_2025_1290_MOESM1_ESM.pdf-4-Gene
Genes (35): AARS1 ASNS ATF3 BATF3 CALR CEBPG CHAC1 DDIT3 EDEM1 FOS GUSB HERPUD1 HK2 HYOU1 JUN NFATC1 NFKB1 PGK1 PHGDH PPP1R15A PSAT1 PYCR1 RICTOR SEL1L SESN2 SLC2A1 SLC3A2 SLC7A1 SLC7A5 SSR3 SYVN1 TBX21 TRIB3 WARS1 YARS1

Column: 41423_2025_1290_MOESM1_ESM.pdf-5-Exhaustion
Genes (42): ACOT7 BUB1 CSF1 CTLA4 ENTPD1 ETFB EZH2 FABP5 FUT8 GCNT1 GZMA HAVCR2 HMGB2 IL2RB ITM2A KCNK5 KLRC1 LAG3 LGALS3 MCM3 MIS18BP1 MKI67 NAB1 NEDD9 PDCD1 PLSCR1 PMF1 PSMA1 PSMB8 PSMD9 RAD21 SDF2L1 SLC2A8 SLC43A3 SRGAP3 SUB1 TANK TIGIT TNFRSF9 TNFSF4 TNIP3 TOX

Column: 41423_2025_1290_MOESM1_ESM.pdf-5-Unnamed_0
Genes (39): AMFR ATF4 ATF6 ATF6B ATXN3 BAX CALR CANX CASP12 CCT4 CCT7 CEBPB CREB3 CREB3L3 CRELD2 DDIT3 DNAJB2 DNAJB9 DNAJC10 DNAJC3 DNAJC4 EIF2A EIF2AK3 ERN2 ERO1A ERP44 GANAB GANC HERPUD1 HSPA1B HSPA1L HSPA2 HSPA4 HSPA4L HSPA5 HSPH1 HTRA2 INSIG1 MANF

Column: 41423_2025_1290_MOESM1_ESM.pdf-5-Unnamed_1
Genes (31): INSIG2 MAPK10 MAPK8 MAPK9 MBTPS1 MBTPS2 NPLOC4 NUCB1 OS9 PDIA3 PFDN2 PFDN5 PPIA PPP1R15A PRKCSH RNF139 RNF5 RPN1 SCAP SEC62 SEC63 SEL1L SELENOS SERP1 SIL1 SREBF1 SREBF2 SYVN1 TCP1 UBXN4 UFD1

Column: 41423_2025_1290_MOESM1_ESM.pdf-5-ATF4_pathway
Genes (42): AARS1 APOE ASNS ATF3 ATG5 BGLAP CA9 CCL2 CEBPB CHAC1 CXCL8 DDIT3 DDIT4 DDR2 DISC1 FGF19 FGF21 HRK HSPA5 IGFBP1 IL6 IRF7 MCL1 NDC80 NUPR1 PHGDH PLAU PPP1R15A PSAT1 PTGS2 PYCR1 RICTOR S100P SESN2 SIGMAR1 SIRT1 SIRT2 SLC7A1 TRIB3 VEGFA WARS1 YARS1
